Paper: PMC5482876 (part 2 of 2)
Gene lists read by software from the paper's tables and supplementary files (Rummagene). Names were converted to human gene symbols, whatever the organism studied; row order is not kept.

Column: 41598_2017_4356_MOESM2_ESM.xls-FC10-geneSymbol
Caption: genes distinguishing cell types, resulting in 904 genes (referred as CIBERSORT-selected markers, Supplementary Dataset **S1**)  Dataset 1
Genes (1403): A1CF, A3GALT2, ABCA7, ABCA9, ABCB1, ABCG2, ABHD13, ABO, ABRA, ABTB2, ACADS, ACHE, ACKR2, ACOT11, ACP3, ACP7, ACSBG1, ACSM5, ACTA2, ACTC1, ACTG2, ACTRT3, ACVRL1, ADA2, ADAM15, ADAM33, ADAMDEC1, ADAMTS17, ADAMTS18, ADAMTSL3, ADAT2, ADAT3, ADCY4, ADGRF5, ADH1B, ADHFE1, ADIPOR1, ADM, ADPRS, ADRA1B, ADRA2A, ADTRP, AGBL2, AGMO, AGT, AHCYL1, AIFM3, AJAP1, AK8, AKNA, AKR7A3, ALDH1A2, ALDH1A3, ALDH1B1, ALDH1L1, ALDH1L2, ALG1, ALG10B, AMACR, AMELX, ANAPC1, ANG, ANKDD1A, ANKRD2, ANKRD22, ANKRD34C, ANXA1, ANXA3, APBA3, APC2, APLNR, APOBEC3D, APOC2, APOE, APOL3, APOLD1, AQP4, AQP9, ARFGAP2, ARHGAP25, ARHGAP36, ARHGAP45, ARHGDIB, ARHGDIG, ARHGEF19, ARHGEF26, ARHGEF35, ARL11, ARMC3, ARMCX3, ARMS2, ARRDC5, ARSJ, ASIP, ASPM, ASPN, ASPNAT, ATAD2, ATP10A, ATP1B2, ATP6V0A4, ATP6V1B1, ATP8B4, AURKA, AURKB, AZI2, BANK1, BAP1, BATF, BATF3, BCL3, BCL9L, BEAN1, BGN, BIN2, BIRC5, BLNK, BMAL1, BMP3, BMP4, BMP8A, BOK, BOP1, BRAP, BRIP1, BTNL9, BUB1, BUB1B, C10orf105, C11orf42, C19orf38, C19orf47, C1QA, C1QB, C1QC, C1QTNF4, C1QTNF6, C1QTNF9, C1R, C1orf146, C1orf87, C21orf58, C2CD4A, C2CD4B, C2orf15, C3, C5AR2, C6orf118, C7, C8orf44-SGK3, C8orf88, CA11, CA4, CA7, CAGE1, CALHM5, CALR3, CAMK1G, CAPN1, CAPN12, CAPN2, CARD6, CARTPT, CASQ2, CAV2, CAVIN1, CAVIN2, CAVIN3, CBLN3, CBX8, CBY3, CCDC110, CCDC15, CCDC154, CCDC160, CCDC17, CCDC175, CCDC183, CCDC190, CCDC78, CCKBR, CCL17, CCL19, CCL8, CCN2, CCNA1, CCNB2, CCR5, CCR8, CCR9, CD14, CD163L1, CD209, CD22, CD300A, CD300C, CD300E, CD300LB, CD33, CD34, CD37, CD44, CD74, CD79B, CD93, CDA, CDC20, CDC25A, CDC25C, CDC73, CDCA5, CDCA8, CDH1, CDH15, CDH20, CDHR4, CDK1, CDK3, CDKL4, CELSR1, CENPA, CENPF, CENPH, CENPU, CEP76, CER1, CES3, CETP, CFAP263, CFAP95, CFH, CFI, CHADL, CHI3L1, CHI3L2, CHMP1A, CHRM1, CHRNA2, CHRNA5, CHST14, CHSY3, CHTF18, CIAO2A, CIMAP2, CITED1, CKAP2L, CKMT1B, CLCA4, CLDN10, CLDN11, CLDN5, CLEC12B, CLEC1A, CLEC1B, CLEC2D, CLEC4G, CLEC5A, CLIC5, CLMN, CLU, CMKLR1, CMKLR2, CMTM2, CNDP1, CNGA3, CNP, CNPPD1, CNTN2, CNTNAP3, COBLL1, COL1A1, COL24A1, COL3A1, COL4A4, COL4A6, COL5A3, COL9A3, COPS2, COQ5, CORO1A, CORT, COX4I2, COXFA4L2, CPNE7, CPXM2, CRABP1, CRIPTO, CRISP2, CRISPLD1, CRYBB1, CRYGS, CSAG1, CSF3, CSK, CTNNA3, CTSW, CTU2, CUX2, CXCL1, CXCL10, CXCL5, CXCR3, CXCR5, CXorf58, CYB561D1, CYB5R2, CYBA, CYBB, CYP19A1, CYP1B1, CYP4F11, CYP7A1, CYSLTR2, CYTH2, CYTIP, DACH1, DAGLB, DAPL1, DAPP1, DBNDD2, DCAF4, DCAF8, DCLK3, DCN, DCTD, DEFB118, DEFB124, DEFB135, DEFB136, DENND1C, DENND2A, DENND2D, DEPDC1, DEPDC1B, DHDH, DHRS9, DIAPH3, DLGAP3, DLGAP5, DMBT1, DMKN, DNAAF3, DNAH10, DNAH12, DNAH7, DNAJC5B, DNASE1L1, DOCK8, DOK2, DPEP2, DPM1, DPP4, DPT, DRAXIN, DRC10, DSC1, DSP, DTHD1, DTL, DTX1, DTX3L, DYRK3, E2F2, E2F3, E2F7, E2F8, EBF2, EBI3, ECM1, ECSCR, ECT2, EDAR, EDC4, EDN3, EDNRA, EDNRB, EFCAB5, EFEMP1, EFHB, EFHC2, EFNA4, EGFL6, EGFLAM, EID3, EIF4E1B, ELF4, EMCN, EME1, ENPP1, ENPP2, ENTPD2, ENTPD3, ENTREP1, EOMES, EPAS1, EPHA1, EPHX1, EPHX4, EPN1, EPOR, EPSTI1, ERBB2, ERBB3, EREG, ERG, ERMN, ERVFRD-1, ERVW-1, ESAM, ESCO2, ESM1, ESPL1, ESRP1, ETNPPL, ETV4, ETV7, EVC2, EXO1, F8, FAAP100, FAAP24, FABP2, FAM124B, FAM135A, FAM149A, FAM151A, FAM153A, FAM163B, FAM180B, FAM216B, FAM222A, FAM228A, FAM229A, FAM47E-STBD1, FAM91A1, FANCD2, FBLN5, FBN2, FBP1, FBXO39, FBXO47, FBXO8, FCGBP, FCGR3A, FCGRT, FCMR, FER1L5, FEZF1, FFAR1, FGD3, FGF20, FGF7, FGF8, FGFR3, FGFRL1, FGL1, FGR, FHL5, FIGNL1, FLI1, FLNA, FLVCR2, FMO2, FMOD, FOLH1, FOLR2, FOXC1, FOXC2, FOXF1, FOXF2, FOXJ2, FOXM1, FOXN4, FOXQ1, FOXS1, FPGS, FPR1, FREM2, FRMD6, FRRS1, FSCN3, FXYD3, FXYD5, FZD2, FZD8, G0S2, GABRA1, GABRA6, GABRG1, GABRG3, GAGE10, GALNT4, GALNT6, GALR1, GAS2L1, GAS2L2, GATA2, GBX1, GDF9, GDPD4, GFAP, GGACT, GGT1, GGT5, GIMAP1, GIMAP2, GIMAP6, GIP, GJA1, GJA5, GJB1, GJB2, GJB6, GJC2, GJD4, GLI1, GLI4, GLIPR1L2, GLIS1, GLIS3, GLOD5, GNA14, GNA15, GNAT1, GNRH2, GOLGA5, GOLGA8R, GPATCH3, GPC3, GPC5, GPIHBP1, GPR143, GPR149, GPR37L1, GPR39, GPR62, GPR65, GPR75-ASB3, GPR83, GPR87, GPRC5A, GPT, GRAMD1C, GRIK3, GRIN1, GRIN2C, GRIN3A, GRK7, GRTP1, GSK3B, GTF3A, GTSE1, GYPB, GZMA, H1-3, H1-5, H2AC14, H2AC21, H2BC13, H2BC9, H3C2, H3C8, H4C1, H4C15, H4C5, H4C8, HAMP, HAPLN2, HAPLN3, HAUS7, HAVCR1, HAVCR2, HBG2, HCAR2, HCAR3, HCN2, HCRTR1, HCRTR2, HCST, HELLS, HESX1, HGD, HIGD1B, HIGD1C, HJURP, HKDC1, HLA-B, HLA-C, HPDL, HPGDS, HPN, HPS3, HSD17B1, HSD17B13, HSD17B6, HSF2BP, HSF4, HSPB7, HTR1E, HTR2B, HTR5A, HTR7, ICAM1, ICAM2, ICOS, ID3, IDUA, IFFO2, IFIT1B, IFITM1, IFITM10, IFNA5, IFNK, IFT43, IGF2, IGFBP1, IGSF22, IGSF6, IKBIP, IKZF1, IL12A, IL15RA, IL18, IL1R1, IL1RN, IL20RA, IL32, IL33R, IL36R, IL4I1, IL4R, IL6, ILDR1, INAVA, INF2, INMT, INSM1, INTS9, IQGAP3, IQSEC3, IRGM, ISG15, ITGA1, ITGA7, ITGAX, ITGB3, ITGB4, ITIH2, ITIH5, IYD, IZUMO3, JAML, JCAD, JDP2, JMJD7, JMJD7-PLA2G4B, KANK4, KCNA1, KCNH6, KCNK6, KCNMB1, KDF1, KIAA1671, KIF11, KIF15, KIF17, KIF18B, KIF20A, KIF23, KIF24, KIF4A, KIF6, KIF7, KLF17, KLHL10, KLHL14, KLHL27, KLHL31, KLHL36, KLK6, KLKB1, KLRB1, KLRC4, KMO, KMT5C, KNDC1, KNL1, KNSTRN, KNTC1, KPNA7, KRABD1, KRABD2, KRABD5, KRTAP19-8, KRTAP20-2, KRTAP5-8, KRTCAP3, KSR2, LAMA2, LAMB3, LANCL3, LAT2, LCN12, LCNL1, LCOR, LDLRAP1, LEFTY1, LFNG, LGI2, LGI4, LGSN, LIN28A, LIPN, LLGL2, LMNB2, LMNTD1, LMTK1, LPAR1, LPAR4, LPAR5, LRCOL1, LRMDA, LRRC19, LRRC2, LRRC32, LRRC43, LRRC66, LRRC69, LRRC70, LRRC74B, LRRC75A, LRRC8E, LRTM2, LRTOMT, LTBP3, LUM, LVRN, LYLDT1, LYN, LYZ, LZTS2, MAD2L1, MAEA, MAG, MAGEC3, MAMDC2, MAN1B1, MAP3K14, MAP3K6, MAP4K2, MAPK11, MAPK8IP3, MARCO, MAS1, MATN3, MAX, MBNL3, MBOAT1, MCHR1, MCM2, MDFIC, MECOM, MEDAG, MEIG1, MELK, MFAP2, MGAT4B, MGST1, MIA, MIB2, MILR1, MINDY4, MINK1, MIXL1, MKI67, MKX, MMEL1, MMP19, MMP21, MMP3, MMRN1, MMRN2, MOCOS, MOCS3, MOG, MOGAT1, MPEG1, MPP4, MRAP2, MRE11, MRGPRF, MROH1, MROH7, MRPL41, MRPS31, MS4A14, MSC, MT1A, MT1H, MTCL1, MTCP1, MTHFS, MTMR12, MYBL2, MYBPC3, MYCT1, MYL3, MYL9, MYO3A, MYRF, MYZAP, NAGLU, NAGS, NANP, NARF, NAT1, NAT2, NBPF10, NCAPG, NCAPH, NCAPH2, NCBP1, NDC80, NDNF, NDUFAB1, NEDD1, NEIL1, NEIL3, NEK2, NEK7, NEURL2, NEUROD4, NFS1, NGB, NIBAN1, NINJ2, NIPAL2, NLRP14, NME4, NME9, NMNAT1, NMRK1, NMU, NODAL, NOL12, NOS3, NOSTRIN, NOXRED1, NPAT, NPHS1, NPLOC4, NPPA, NPSR1, NRBF2, NRROS, NSMF, NT5C1B, NTF3, NTSR2, NUDT18, NUF2, NUPR2, NUSAP1, NWD1, OAF, ODAD1, OGN, OLFML2A, OPN3, OPRK1, OR10A4, OR14I1, OR1F1, OR1J1, OR1L4, OR2B11, OR2L13, OR4M1, OR51B6, OR51I1, OR56B1, OR5AP2, OR6A2, OR7C1, OR7D2, ORC1, OSGIN1, OSGIN2, OSMR, OTOS, OTUB1, OTUD7A, OTULINL, P2RX4, P2RY11, PABPC1L2B, PACSIN3, PALM2AKAP2, PANX1, PAPLN, PAQR5, PARP15, PARPBP, PARVG, PATE2, PATE3, PBK, PBX4, PCDHA6, PCDHGA12, PCDHGA3, PCDHGA8, PCDHGA9, PCDHGB3, PCED1B, PCLAF, PCOLCE, PCOLCE2, PCP4L1, PCSK2, PDCL2, PDE2A, PDE4C, PDGFB, PDYN, PDZK1, PDZK1IP1, PEBP4, PEX7, PF4, PGA5, PGAP3, PGCKA1, PGF, PHKA1, PI15, PIEZO1, PIGK, PIGR, PIK3CG, PIK3R6, PILRA, PIMREG, PIP, PKHD1, PLA2G12B, PLA2G5, PLAAT2, PLAG1, PLCB2, PLCB3, PLCG2, PLEKHA4, PLEKHA7, PLEKHG6, PLGLB2, PLIN1, PLIN4, PLIN5, PLK5, PLP1, PLPPR3, PLVAP, PMS1, PNLDC1, PNPLA7, POC1A, POC1B-GALNT4, POGLUT3, POLA2, POLQ, PON3, POU2AF3, PPP1R17, PPP1R1B, PPP3R2, PRC1, PRDM14, PREX2, PRG4, PRL, PRLHR, PRMT2IP, PRMT7, PRODH, PROK2, PRORP, PRR13, PRR5, PRR5L, PRSS3, PRSS35, PRX, PTAFR, PTGDR, PTGER4, PTGES, PTGES2, PTGS1, PTHLH, PTPN6, PTPN7, PTPRB, PTTG1, PTTG2, PWWP2B, PXN, PYCARD, QDPR, QRFP, R3HDM4, RAB32, RAB37, RAB3GAP2, RAB42, RAC2, RAD21L1, RANBP10, RARA, RASAL3, RASD2, RASL12, RASSF10, RBM20, RBM38, RBM43, RBPMS2, RCAN3, RCSD1, RELL2, RELN, REPIN1, RESP18, RFLNA, RFPL2, RGR, RGS10, RGS13, RGS5, RGS8, RHBDF2, RHBDL1, RHBDL2, RHEX, RHO, RHOD, RHOXF1, RIBC2, RLBP1, RMI2, RNASE3, RNASE6, RNF103, RNF113B, RNF125, RNF212, RNF43, ROBO4, ROPN1B, RPE65, RPL39L, RPL3L, RPP14, RPS6KA1, RPTOR, RRAS, RRAS2, RRM2, RSPO2, RSPO3, RTKN, RTN4RL2, RTP4, RXFP2, RYR3, S100A10, S100G, SAA4, SAMD11, SAMD13, SAMD5, SCARA3, SCIMP, SCLY, SCN4A, SCP2D1, SCRT2, SCUBE1, SDR39U1, SDS, SECTM1, SELE, SELENBP1, SELP, SELPLG, SEMA3G, SEPTIN12, SERPINE1, SERPINF1, SERPINI2, SERTM1, SFRP2, SFRP5, SFTPC, SGCA, SGCG, SGK2, SGMS1, SGPP2, SH2D4B, SH2D5, SH3BGR, SH3RF1, SH3TC2, SHD, SHE, SIGLEC9, SIK1, SIX1, SKA3, SKAP1, SKAP2, SKIC8, SLC10A4, SLC12A5, SLC13A4, SLC13A5, SLC14A1, SLC15A5, SLC16A13, SLC1A2, SLC22A10, SLC22A2, SLC22A9, SLC25A18, SLC25A2, SLC25A43, SLC25A45, SLC25A48, SLC26A7, SLC28A1, SLC29A3, SLC2A4, SLC34A2, SLC35H1, SLC38A5, SLC38A9, SLC39A12, SLC39A13, SLC41A3, SLC45A3, SLC4A4, SLC52A3, SLC5A11, SLC66A3, SLC6A12, SLC6A13, SLC6A20, SLC7A10, SLC7A5, SLFN12, SLN, SLPI, SMC2, SMCO3, SMIM2, SMOC2, SMOX, SNAPIN, SNORC, SORCS2, SOWAHD, SOX17, SOX18, SOX7, SP140L, SPAG4, SPAG6, SPANXB1, SPANXC, SPANXD, SPATA16, SPATA22, SPHK1, SPINK13, SPINK14, SRARP, ST6GALNAC1, STAT4, STEAP3, STING1, STON1, STOX1, STPG1, STRA8, STX5, STXBP2, SUCNR1, SUDS3, SUGCT, SULT1B1, SULT1C2, SUSD2, SUSD3, SUV39H1, SV2B, SYCP1, SYCP3, SYDE1, SYK, SYN3, SYNDIG1, SYNDIG1L, SYNE4, SYNJ2BP-COX16, SYPL2, SYT10, SYTL5, TAC3, TAMALIN, TAS1R3, TAS2R1, TAS2R3, TASL, TBATA, TBKBP1, TBX15, TBX18, TBX3, TBX6, TCN2, TDRD9, TEAD2, TECTA, TENM3, TENT5C, TESPA1, TF, TFAP2C, TFAP2D, TFF3, TFPI2, TGFB1I1, TGIF2, TGM2, THBS3, THEMIS2, TIE1, TIGIT, TIMD4, TIMELESS, TINAG, TINAGL1, TKTL1, TLL1, TLL2, TLR1, TLR5, TM4SF1, TM4SF18, TMC1, TMC2, TMCO4, TMEM139, TMEM156, TMEM169, TMEM204, TMEM217, TMEM221, TMEM229A, TMEM235, TMEM236, TMEM255B, TMEM45A, TMEM71, TMEM72, TMEM8B, TMEM95, TMPRSS12, TMPRSS3, TMT1B, TNC, TNFSF10, TNFSF14, TNFSF18, TNIP3, TNNC1, TNR, TOM1L2, TOP2A, TOR4A, TPBGL, TPCN1, TPD52L1, TPX2, TRAF3IP3, TRAPPC6A, TRDN, TREM1, TREM2, TRHR, TRIAP1, TRIM61, TRIM68, TRO, TROAP, TRPM2, TRPV2, TSHZ2, TSPAN16, TSSK6, TTC12, TTK, TTPA, TTR, TUBB1, TUT1, TWIST1, TWIST2, TXLNB, TYROBP, UBE2C, UBE2S, UBL4B, UGT8, UHRF1, ULBP3, USP50, UTS2, VAMP8, VASH2, VEPH1, VGLL3, VIP, VIT, VMO1, VPS36, VSIG4, VSTM5, VWA5B1, VWC2, VWC2L, VWDE, VWF, WAS, WBP1, WBP2NL, WDR18, WDR45B, WDR49, WDR88, WFDC3, WFDC6, WFS1, WIF1, WIPI1, WIZ, WNT11, XCL1, XPR1, YDJC, ZBBX, ZC2HC1C, ZDHHC1, ZFYVE19, ZGPAT, ZIC1, ZIC3, ZIC4, ZMYND15, ZNF180, ZNF212, ZNF257, ZNF296, ZNF366, ZNF408, ZNF425, ZNF430, ZNF485, ZNF486, ZNF490, ZNF491, ZNF492, ZNF546, ZNF584, ZNF648, ZNF670, ZNF688, ZNF69, ZNF697, ZNF700, ZNF728, ZNF750, ZNF805, ZNF816, ZNF860, ZNF98, ZNFX1, ZNRF2, ZP1, ZSCAN29, ZSWIM9, ZWINT
